Paper: PMC12535187
Gene lists read by software from the paper's tables and supplementary files (Rummagene). Names were converted to human gene symbols, whatever the organism studied; row order is not kept.

Column: pgpm-18-251.nxml-Table_1-GENE
Genes (11): SLCO1B1, UGT1A7, SLC29A3, CYP2B6, SLC22A9, ABCC1, CYP4F12, CYP1B1, CYP2C8, UGT2B7, GSTM1

Column: pgpm-18-251.nxml-Table_2-GENE
Genes (12): CYP2D6, CYP2A6, NAT2, CYP2B6, ABCG2, CYP2C9, CYP4F2, TPMT, CYP2C19, UGT1A1, NUDT15, SLCO1B1
